Source: Rummagene, which extracts columns of genes from supplementary tables. Genes are given as human symbols even where the study used another organism, and not in the table's order.

Genes (111): KLF16 MME HS3ST1 HS3ST5 GRN KAT8 SPI1 COX7C VRK3 MAF HAVCR2 ANK3 CTSH TREML2 ALPK2 API5 ZCWPW1 SLC24A4 APP PRKD3 EDEM1 RBFOX1 JAZF1 NYAP1 ABI3 EPDR1 BCKDK IDUA SPPL2A MS4A6E WNT3 CLU SORL1 CLNK RBCK1 ADAMTS1 CD2AP ICA1 DOC2A MADD AGRN WDR70 PLEKHA1 ACER3 CCDC6 ECHDC3 NFIC SEC61G WDR81 TREM2 GPC6 MS4A6A APH1B NME8 IL34 UNC5CL MYO15A FHL2 ABCA1 BLNK CASS4 INPP5D HLA-DRB1 EPHA1 ADAM10 RASGEF1C ACE MEF2C SIGLEC11 SORT1 NTN5 MS4A2 ANKH WDR12 ADAMTS4 TPCN1 CNTNAP2 SNX1 HLA-DQA1 NCK2 SCIMP TSPAN14 SLC2A4RG PTK2B USP6NL RHOH PIK3C2G MS4A4A TSPOAP1 ADAM17 UMAD1 PRDM7 FOXF1 MINDY2 TMEM106B CTSB HESX1 CHRNE CD33 SHARPIN TNIP1 BIN1 CR1 FERMT2 APOE LILRB2 SPDYE3 ABCA7 PLCG2 ALCAM PICALM
Column: 43856_2023_269_MOESM2_ESM.xlsx-Supplementary_Data_1-Unnamed_4
Caption: the AD-associated variants reported from several AD GWASs undertaken across people of different ethnic backgrounds**1**  Supplementary Data

Genes (114): CHODL CD2AP ALPK2 SNX1 VRK3 HS3ST1 HLA-DQA1 TOMM40 EPDR1 RBCK1 ACE SPI1 MEF2C GPC6 NTN5 RHOH CASS4 BLNK PLEKHA1 MINDY2 SCIMP NFIC MYO15A ADAMTS1 IDUA MS4A6E ALCAM MAF APOC1 TMEM106B DOC2A TREML2 ADAMTS4 HLA-DRB1 CHRNE SHARPIN NECTIN2 NYAP1 WDR81 UNC5CL GRN CD33 NME8 UMAD1 BIN1 INPP5D PICALM PRDM7 PIK3C2G CR1 USP6NL ADAM10 MS4A2 MADD SORL1 SIGLEC11 CNTNAP2 LILRB2 MS4A4A ANKH EDEM1 TREM2 HS3ST5 WDR70 ABCA1 API5 SPDYE3 PLCG2 APOE HESX1 MS4A6A ACER3 ABCA7 TSPAN14 RBFOX1 FHL2 ICA1 TPCN1 CCDC6 COX7C CTSB BCKDK SEC61G CTSH SLC2A4RG WNT3 NCK2 CLU IL34 FOXF1 PRKD3 SORT1 CLNK APP WDR12 FERMT2 JAZF1 KAT8 ANK3 EPHA1 RASGEF1C MME ZCWPW1 KLF16 TSPOAP1 ADAM17 HAVCR2 APH1B SLC24A4 SPPL2A TNIP1 ABI3 ECHDC3 PTK2B
Column: 43856_2023_269_MOESM2_ESM.xlsx-Supplementary_Data_2-Unnamed_2
Caption: the AD-associated variants reported from several AD GWASs undertaken across people of different ethnic backgrounds**1**  Supplementary Data

Genes (20): ADAM10 MADD MME MS4A6E TREML2 SCIMP PRKD3 MINDY2 LILRB2 NECTIN2 APOE APOC1 ABCA7 PICALM SORL1 BIN1 SHARPIN MS4A4A HLA-DRB1 TOMM40
Column: 43856_2023_269_MOESM2_ESM.xlsx-Supplementary_Data_3-Unnamed_2
Caption: the AD-associated variants reported from several AD GWASs undertaken across people of different ethnic backgrounds**1**  Supplementary Data

Genes (115): UMAD1 APOC1 EPHA1 ACE PIK3C2G FERMT2 BCKDK TSPAN14 CTSB JAZF1 CTSH USP6NL KLF16 TSPOAP1 SORL1 ALPK2 HS3ST1 SORT1 GPC6 MEF2C KAT8 ADAM17 RBCK1 AGRN HLA-DRB1 APOE CD33 API5 PICALM MS4A4A CCDC6 CHODL MINDY2 PLCG2 TMEM106B WDR81 IDUA ANKH HS3ST5 CLNK IL34 SCIMP ABCA1 SPPL2A CR1 RHOH NECTIN2 HAVCR2 WDR70 EDEM1 SPI1 ALCAM CASS4 CLU NCK2 APP TREML2 ZCWPW1 NME8 GRN SHARPIN CD2AP ECHDC3 ACER3 ICA1 NFIC SIGLEC11 BIN1 WNT3 LILRB2 BLNK MAF RASGEF1C SEC61G FHL2 ADAM10 SNX1 NYAP1 EPDR1 SLC2A4RG COX7C HESX1 TNIP1 NTN5 MME ABI3 ANK3 MYO15A PRDM7 VRK3 APH1B MS4A6E PTK2B WDR12 MS4A6A PRKD3 ABCA7 SPDYE3 HLA-DQA1 MADD CHRNE TREM2 PLEKHA1 MS4A2 ADAMTS1 UNC5CL ADAMTS4 INPP5D SLC24A4 CNTNAP2 RBFOX1 DOC2A TPCN1 TOMM40 FOXF1
Column: 43856_2023_269_MOESM2_ESM.xlsx-Supplementary_Data_4-Unnamed_2
Caption: the AD-associated variants reported from several AD GWASs undertaken across people of different ethnic backgrounds**1**  Supplementary Data

Genes (16): BIN1 NECTIN2 APOE HLA-DRB1 SORL1 PICALM SHARPIN HLA-DQA1 TOMM40 TREML2 MME CLU SIGLEC11 ABCA7 CLNK APOC1
Column: 43856_2023_269_MOESM2_ESM.xlsx-Supplementary_Data_5-Unnamed_2
Caption: the AD-associated variants reported from several AD GWASs undertaken across people of different ethnic backgrounds**1**  Supplementary Data

Genes (73): PLAUR SEZ6L2 VWC2 PTK7 KLK11 TPMT CLEC1A PLTP MIF GGT5 TNFRSF1A PADI2 TNFRSF14 TPPP3 EPHB4 BST1 SIRT5 TMPRSS5 IL12RB1 LTBR LRRN1 CLEC14A FGR CLEC6A AARSD1 NINJ1 ITM2A LEPR SRP14 PRDX1 ATP6V1D LYAR IL3RA CSF2RA PDP1 CCL19 NDRG1 ATP6AP2 PDCD1 CDSN NPPC TFF3 WFDC2 IFNLR1 VEGFA FCRLB PPM1B PGF SDC1 TNFRSF1B NOS3 SIT1 TNFRSF19 CAPG ANXA1 EDA2R CCL21 PSMD9 LAIR1 TNFRSF9 BOC CSTB GSTP1 GPNMB PI3 CST3 DGKZ GZMB PARK7 UBAC1 PON3 AGR3 ESAM
Column: 43856_2023_269_MOESM2_ESM.xlsx-Supplementary_Data_7-Supplementary_Data_7_Plasma_proteins_significantly_associated_with_neural_network_model_risk_scores_in_normal_controls
Caption: the AD-associated variants reported from several AD GWASs undertaken across people of different ethnic backgrounds**1**  Supplementary Data

Genes (313): PRKAB1 ICAM1 GFER NCF2 CTSV AMIGO2 TNFRSF10A PDGFC SH2B3 CRISP2 ARHGAP25 IL12B GCNT1 SOD2 PTPRM AXIN1 HTRA2 FHIT STX16 ICAM4 CES1 CLEC6A ERBIN GDNF IFNGR2 AIMP1 HCLS1 IL3RA LAIR2 IRAK1 NUB1 TNFRSF9 BLVRB LCN2 ENO2 TXLNA LAIR1 KRT19 HBQ1 CA12 UBAC1 FCRL6 CR2 CCL3 XCL1 LYN STX8 CD63 DRG2 PLXNB3 YTHDF3 LRRN1 ICA1 ITGB1BP2 TSHB BST1 MANF BACH1 RETN RPS6KB1 METAP1D CD27 IL4 GCG NGF ACE2 USO1 AIFM1 PFKM FOXO1 SPINK4 PIK3AP1 ITGA6 HAGH TNF PTPN6 CA1 NAA10 SPRY2 IL17D SOD1 EFNA4 ACTN4 IFNLR1 ARHGEF12 GLO1 TFF3 CD48 CD38 DRAXIN UNC5C PEBP1 CTSF PLXNB2 DCTPP1 SULT2A1 TRIM21 LAP3 CDKN1A TRRAP NPPB CLIP2 CXCL1 CLEC4C NT5C3A CRIPTO STXBP3 CGA FAM3C AARSD1 IRAK4 CDHR2 ARG1 WWP2 EREG ARTN ATG4A NFATC1 SERPINA9 CD5 NID1 IFNG SELL SCARB2 DFFA IRF9 THPO TGM2 CARHSP1 HLA-E IL15 ANXA1 SEMA7A CCL15 OMG MIF KLRD1 ICAM3 CRX SERPINA12 CSNK1D IL6 DCN EPHB6 LGMN PSG1 TGFA CCL4 VCAM1 CNTN4 LGALS7 GZMH ADA LAT2 COL4A1 SPARC CD200R1 FLT4 CA2 AZU1 EDAR BCAN ITGB2 LYAR EDA2R CCT5 HSP90B1 CEACAM1 SERPINB8 BOC LY9 STIP1 NFKBIE TCL1A CD2AP PLXNA4 QDPR CRADD YES1 SIRT2 MGMT STX6 SRC PRDX1 TIMD4 WAS DIABLO ATP6V1D PSMD9 KLK6 RASSF2 SRPK2 LAMP3 INPPL1 WFDC2 CD22 TNFRSF6B PRDX5 TOP2B GP6 TANK PECAM1 FAS GZMA GFRA3 SIGLEC6 ESM1 PARK7 GALNT7 LACTB2 CST6 PRKRA DNAJB1 PVALB ADM DAPP1 BCR LSP1 LRP1 NBN PLA2G7 CD160 HS6ST1 LILRB2 CLEC11A CLEC1B TIGAR CASP2 SIT1 TNFSF14 EPHA10 ZBTB16 FCGR2A HMBS CLEC7A AGR2 CCL13 BAG6 FOXO3 IKBKG KIFBP GZMB RASA1 S100A11 SIGLEC10 EDIL3 ERBB2 PSME1 NAMPT CASP3 ITGB6 ECE1 CBL VASH1 AFP STK4 SORCS2 RP2 ANGPT2 ZBTB17 FUS CNTNAP2 CDH15 GNLY TBCB ARSB SERPINA7 EIF4G1 CDNF PRELP S100A4 ARHGAP1 IL4R SIRT5 IL17F RGMB FASLG CCL16 DCTN1 AKT1S1 FLI1 IFNGR1 TREML2 PPP1R9B EIF4B VIM SMPD1 MAX STAMBP KIRREL2 TNFRSF4 GOPC EZR CDC27 CEACAM3 IDUA RGMA CD69 TIMP1 ANGPTL4 PRTFDC1 SPINK1 SKAP1 GLB1 PMVK S100P PRDX6 LAT FUCA1 IGSF3 FCRLB SCAMP3 HEXIM1
Column: 43856_2023_269_MOESM2_ESM.xlsx-Supplementary_Data_10-Unnamed_1
Caption: the AD-associated variants reported from several AD GWASs undertaken across people of different ethnic backgrounds**1**  Supplementary Data

Genes (13): CLNK CLU SIGLEC11 TREML2 HLA-DQA1 APOC1 NECTIN2 PICALM ABCA7 APOE BIN1 TOMM40 SORL1
Column: 43856_2023_Article_269.nxml--Gene
Caption: the AD-associated variants reported from several AD GWASs undertaken across people of different ethnic backgrounds10,1**2**  Variants significantly associated with Alzheimer’s disease in the two Chinese Alzheimer’s disease whole-genome sequencing cohortsBIN1CLNKHLA-DQA1TREML2CLU/PTK2BCLUPICALMSORL1ABCA7APOESIGLEC11NECTIN2TOMM40APOC1

Paper: PMC10079691
